Paper: PMC9852273
Gene lists read by software from the paper's tables and supplementary files (Rummagene). Names were converted to human gene symbols, whatever the organism studied; row order is not kept.

Column: 41392_2022_1274_MOESM1_ESM.docx-5-Protein
Caption: Patient **1**  Supplementary Materials
Genes (30): COL5A1, PSMB3, LAMA2, PSMA3, LYZ, LAMB1, COL3A1, NES, COL5A2, MRC1, COL1A2, COL11A1, SELL, VSIG4, COL1A1, ICAM2, VIM, COL6A2, COL12A1, ATRN, LAMC1, COL4A2, PZP, PLAUR, VEGFA, MMP9, LAMC3, COL6A1, PSMB8, ICAM1
